Paper: PMC8021191 (part 5 of 6)
Source: Rummagene, which extracts columns of genes from supplementary tables. Genes are given as human symbols even where the study used another organism, and not in the table's order.

Column: pone.0249558.s006.xlsx-TGFBR3_vs_ENG-Gene
Genes (1862): A2M, AACS, AAGAB, ABCA6, ABCA8, ABCA9, ABCB1, ABCC9, ABCF2, ABCG2, ABLIM3, ABRACL, ABTB1, ACAT2, ACKR1, ACKR3, ACOT13, ACP1, ACSM5, ACTA2, ACTL6A, ACTL8, ACTN1, ACTR3B, ACVRL1, ADAM19, ADAM23, ADAMTS1, ADAMTS2, ADAMTS5, ADAMTS8, ADAMTS9, ADAMTSL1, ADAMTSL3, ADARB1, ADCY4, ADCY5, ADCY9, ADCYAP1, ADD1, ADGRA2, ADGRB3, ADGRD1, ADGRF5, ADGRL4, ADH1B, ADI1, ADK, ADPRH, ADRA1A, ADRA1D, ADSL, AEBP1, AFAP1, AFAP1L1, AFAP1L2, AFMID, AGK, AGL, AGPAT4, AHCY, AHSA1, AIMP1, AIMP2, AJAP1, AK2, AKT3, ALDH1A2, ALG8, ALKBH2, ALPL, ALYREF, AMPH, AMZ2, ANAPC10, ANAPC7, ANGPT1, ANGPT4, ANGPTL1, ANGPTL2, ANKRD31, ANKRD65, ANO1, ANP32B, ANTXR2, ANXA6, AOAH, AOC3, AOX1, AP1M2, APBB1, APBB2, APEX1, APH1A, APLNR, APOLD1, APOO, APPL1, ARAP3, ARFIP2, ARHGAP10, ARHGAP11A, ARHGAP15, ARHGAP20, ARHGAP23, ARHGAP24, ARHGAP25, ARHGAP31, ARHGAP6, ARHGEF15, ARHGEF17, ARHGEF25, ARHGEF39, ARHGEF40, ARHGEF6, ARID2, ARL15, ARPC1A, ARSB, ASB2, ASCC1, ASF1B, ASNS, ASPA, ATE1, ATIC, ATOH8, ATP1B2, ATP6V1C2, ATP6V1E2, ATP8B2, ATPAF1, AUNIP, AURKA, AURKB, AVPR1A, AVPR2, AXL, B3GNT9, BACE1, BBS10, BCCIP, BDH1, BET1, BGN, BHLHE22, BIRC5, BLM, BLOC1S2, BMP4, BMPER, BMX, BNC2, BNIP1, BOC, BOLA3, BRI3BP, BRIX1, BTBD8, BTNL9, BUB1B, BUB3, BUD31, BYSL, BZW2, C1QTNF2, C1QTNF7, C7, CACNA1H, CACYBP, CADM3, CAGE1, CALCRL, CALHM2, CALM2, CAMK1G, CAMK4, CARD6, CASP12, CASP6, CASQ2, CASS4, CAV1, CBFA2T3, CBLC, CBS, CBX7, CCDC102B, CCDC34, CCDC43, CCDC51, CCDC59, CCDC69, CCDC8, CCDC80, CCDC85A, CCL14, CCL16, CCL2, CCM2, CCM2L, CCNA2, CCNB1, CCNB2, CCND2, CCNE1, CCNE2, CCNF, CCNK, CCNP, CCR7, CCT2, CCT4, CCT5, CCT6A, CCT7, CD1C, CD1D, CD209, CD248, CD28, CD300LB, CD300LG, CD36, CD40LG, CD5, CD79B, CDC123, CDC20, CDC25A, CDC25C, CDC42EP3, CDC45, CDC6, CDCA3, CDCA4, CDCA5, CDCA8, CDH11, CDH13, CDH5, CDH6, CDK1, CDK15, CDK16, CDKN3, CENPA, CENPE, CENPH, CENPI, CENPK, CENPL, CENPM, CENPN, CENPO, CENPU, CENPW, CEP112, CEP55, CEP72, CEP97, CETP, CFAP20, CFAP97, CFP, CH25H, CHAF1A, CHAF1B, CHCHD1, CHCHD2, CHCHD3, CHCHD4, CHCHD7, CHEK1, CHEK2, CHMP5, CHRNA5, CHST1, CHST15, CHST7, CHTOP, CIAO1, CIAPIN1, CILP, CISD1, CKAP2L, CKMT1A, CKMT1B, CKS2, CLDN11, CLDN5, CLDN7, CLEC10A, CLEC14A, CLEC1A, CLEC3B, CLEC4F, CLEC4G, CLEC9A, CLIC2, CLMP, CLNS1A, CLP1, CLPB, CMA1, CMC1, CMC2, CMKLR1, CMSS1, CMTM5, CNIH4, CNN1, CNOT10, CNPY4, CNTN4, CNTNAP1, COA1, COA4, COA5, COL13A1, COL14A1, COL15A1, COL21A1, COL23A1, COL4A1, COL4A2, COL6A3, COL8A1, COPS3, COPS5, COPZ1, COQ2, COQ5, COQ9, CORO2A, CORO2B, COX10, COX18, COX4I2, COX5A, COX6B1, COX6C, COX7A2, COX7B, CPA3, CPAMD8, CPED1, CPSF3, CPSF4, CR1, CRB3, CRHBP, CRISPLD2, CRLS1, CRMP1, CRTC3, CS, CSDC2, CSE1L, CSF1R, CSPG4, CSRP1, CSTF2, CSTF3, CTSG, CTSV, CUL5, CWC15, CWF19L1, CX3CL1, CX3CR1, CXCL12, CYB5B, CYB5R3, CYBB, CYBRD1, CYC1, CYCS, CYRIA, CYRIB, CYS1, CYSLTR1, CYTL1, CYYR1, DAAM2, DAB2, DACT1, DACT3, DAP3, DBF4, DBF4B, DBI, DBNDD1, DCAF13, DCLK2, DCN, DCTPP1, DCUN1D4, DCUN1D5, DDR2, DDT, DDX23, DDX28, DDX47, DECR1, DENND2A, DENND5A, DEPDC1, DES, DHRS11, DIABLO, DIO3, DKC1, DKK2, DKK3, DLC1, DLGAP5, DLL4, DNA2, DNAAF5, DNAJA3, DNAJB5, DNAJC19, DNAJC2, DNASE1L3, DNM3, DOCK10, DOCK2, DOK6, DPCD, DPH2, DPM1, DPP3, DPYSL2, DPYSL3, DRG1, DSCC1, DSN1, DTD1, DTNB, DUS4L, DUSP1, DUSP12, DUSP6, DYNLT2B, DYNLT5, DYSF, E2F1, E2F2, E2F5, E2F8, EBF1, EBF3, EBNA1BP2, ECE2, ECM2, ECSCR, ECT2, EDIL3, EDNRA, EDNRB, EED, EEF1E1, EFCAB11, EFCAB7, EFNB1, EFTUD2, EGFLAM, EGR2, EGR3, EHD3, EHD4, EIF2AK1, EIF2B1, EIF2B5, EIF2S2, EIF3H, EIF4A1, EIF4A3, EIF4E, EIF4G1, EIF6, ELAVL1, ELK3, ELL3, ELMO1, ELMO3, ELN, ELOVL6, EMC8, EMCN, EME1, EMG1, EML1, EMP1, ENOPH1, ENPEP, ENPP2, ENSA, ENTPD1, ENTPD6, ENY2, EOGT, EPAS1, EPB41L3, EPCAM, EPHA3, EPN3, ERAL1, ERCC6L, ERG, ERGIC3, ERH, ERVFRD-1, ESAM, ESCO2, ESPL1, ESR1, ESRP1, ETFA, ETS1, EVI2A, EVI2B, EXO1, EXOC3L2, EXOSC2, EXOSC3, EXOSC5, EXOSC8, EXOSC9, EZH2, F10, F12, F13A1, F2R, F2RL2, FA2H, FABP4, FAM107A, FAM110D, FAM124B, FAM131B, FAM13C, FAM162A, FAM228A, FAM24B, FAM43A, FANCD2, FANCF, FANCG, FANCI, FARSB, FASN, FASTKD1, FASTKD3, FAT4, FBLIM1, FBLN1, FBLN2, FBLN5, FBN1, FBXL7, FBXO43, FBXO5, FBXW9, FCER1A, FCHSD2, FCMR, FCN1, FEN1, FERMT2, FEZ1, FGD5, FGF1, FGF10, FGF14, FGF18, FGF2, FGF7, FGFBP2, FGL2, FGR, FH, FHL1, FHL5, FIBIN, FILIP1, FKBP4, FKBP7, FLAD1, FLI1, FLT1, FLT3, FLT4, FMNL3, FMO2, FNBP1, FOLR2, FOXA1, FOXF1, FOXF2, FOXI2, FRMD6, FRS2, FRZB, FSTL1, FUCA2, FXYD1, FYN, GAB3, GALNT15, GAPDH, GAPT, GAR1, GAS6, GAS7, GCSH, GDF7, GEM, GEMIN2, GEMIN6, GFRA1, GFRA2, GGT5, GHITM, GHR, GIMAP4, GIMAP6, GIMAP7, GIMAP8, GINS1, GINS2, GINS4, GIT2, GJA4, GJA5, GJC1, GJC2, GLI1, GLI2, GLI3, GLIPR1, GLIS1, GLRX2, GLT8D2, GMFG, GMNN, GMPS, GNA14, GNAI2, GNAO1, GNG11, GNG2, GNL2, GNL3, GNPNAT1, GOLT1A, GOLT1B, GOT1, GOT2, GP5, GPC6, GPI, GPIHBP1, GPN1, GPN3, GPR146, GPR176, GPR20, GPR21, GPR34, GPR4, GPR65, GPR85, GPRASP1, GPT2, GPX3, GRAP, GRAP2, GRIA1, GRIK3, GRPEL1, GRSF1, GSKIP, GSN, GSS, GTF2A2, GTF2E1, GTF2E2, GTF2F2, GTF3A, GTF3C5, GTPBP3, GTSE1, GUCY1A2, GYPC, GYPE, H2AC25, H2AZ1, H3C12, HAAO, HACL1, HADH, HAND2, HARBI1, HAS2, HAUS5, HAX1, HBEGF, HDC, HDDC2, HDDC3, HDGF, HEATR3, HEATR5B, HEBP2, HECW2, HEG1, HEPH, HES6, HHEX, HIC1, HIGD1B, HINT1, HJURP, HLA-DOA, HLA-E, HMBS, HMGA1, HMGB2, HMGB3, HMGN1, HMMR, HNRNPC, HPRT1, HRC, HRH1, HRH2, HS3ST3B1, HSBP1, HSPA12B, HSPA1B, HSPA4, HSPA4L, HSPB2, HSPB6, HSPB7, HSPD1, HSPG2, HTATIP2, HTR2A, HTR2B, HTR7, HTRA1, HVCN1, HYLS1, IARS1, ICAM2, ID3, IFRD1, IGF2, IGFBP4, IGFBP5, IGFBP6, IGFBP7, IGSF9, IKZF1, IL10RA, IL16, IL1R1, IL33, IL33R, IL34, IL3RA, IL7R, ILF2, ILKAP, IMMP1L, IMMT, INMT, INPP5D, INTS7, IQGAP3, IQSEC1, IQSEC3, IRAG2, IRAK3, ISM1, ITGA1, ITGA10, ITGA4, ITGA5, ITGA7, ITGA8, ITGAM, ITGB3, ITGB3BP, ITIH5, ITM2A, ITPKB, ITPRIP, JAGN1, JAK1, JAM2, JAM3, JAZF1, JDP2, JPH2, JPH4, KCMF1, KCNA3, KCNA5, KCNAB1, KCNC4, KCNE4, KCNJ2, KCNJ8, KCNMA1, KCNMB1, KCNN3, KCNS2, KCTD10, KCTD18, KCTD9, KDF1, KDR, KIAA1614, KIAA1755, KIF11, KIF15, KIF17, KIF18B, KIF20A, KIF22, KIF23, KIF26A, KIF2C, KIFC1, KL, KLF2, KLF9, KLHL33, KLHL4, KLK15, KLRB1, KNOP1, KNSTRN, KRTCAP3, L1TD1, LACTB2, LAMA2, LAMA4, LAMB2, LAMTOR5, LATS2, LAYN, LBHD1, LCN6, LDB2, LDB3, LDHA, LDLRAD4, LEFTY2, LEPR, LGI2, LGI4, LHFPL2, LHX6, LIG1, LILRA1, LILRB5, LIMS2, LIX1L, LLGL2, LLPH, LMCD1, LMNB1, LMO2, LMOD1, LPAR4, LPAR6, LRCH2, LRFN5, LRP1, LRP8, LRR1, LRRC17, LRRC32, LRRC4B, LRRC4C, LRRC55, LRRC59, LRRC70, LRRC8C, LRRN3, LRRN4CL, LRRTM2, LSAMP, LSM1, LSM12, LSM2, LSM4, LSM5, LSM8, LSR, LTBP1, LTBP4, LXN, LYAR, LYSET, LYVE1, LZTFL1, LZTS1, MAB21L1, MACROH2A1, MAD2L1, MAD2L1BP, MAF, MAGOHB, MAL2, MAMDC2, MAP1B, MAP3K12, MAP3K3, MAPK13, MAPKAPK5, MARS2, MARVELD1, MAST1, MATN2, MCAM, MCC, MCM2, MCM4, MCM7, MCTP1, MCTS1, MDH1, MDH2, MED19, MEF2A, MEF2C, MEF2D, MEIS1, MELK, MEOX1, MEOX2, METTL1, METTL23, METTL2A, METTL5, METTL6, MFAP4, MFNG, MFSD2B, MGARP, MGAT3, MGP, MGST1, MIA2, MIEN1, MIS18A, MITD1, MIX23, MKI67, MKS1, MLF2, MMP14, MMP2, MMP28, MMRN1, MMRN2, MN1, MND1, MNDA, MOB3C, MOCOS, MORF4L2, MOXD1, MPC2, MPEG1, MPHOSPH6, MPLKIP, MPRIP, MRC2, MRGPRF, MRPL1, MRPL13, MRPL15, MRPL21, MRPL22, MRPL3, MRPL30, MRPL33, MRPL35, MRPL36, MRPL37, MRPL39, MRPL4, MRPL42, MRPL44, MRPL47, MRPL48, MRPL49, MRPL51, MRPL9, MRPS10, MRPS12, MRPS14, MRPS16, MRPS17, MRPS18C, MRPS22, MRPS23, MRPS28, MRPS35, MRPS5, MRPS7, MRPS9, MRRF, MRTO4, MS4A7, MSMO1, MSN, MSTO1, MTCH2, MTFR1, MTFR2, MTHFD2, MTMR12, MTX2, MXI1, MYADM, MYBL2, MYCBP, MYCT1, MYL3, MYL9, MYO19, MYOC, MYOM1, MYOZ3, NAA20, NABP2, NAE1, NALF1, NAP1L3, NARF, NAT9, NCAPG, NCAPG2, NCBP2, NDC80, NDN, NDNF, NDUFA12, NDUFAB1, NDUFAF4, NDUFAF5, NDUFB3, NDUFB6, NDUFB9, NDUFS2, NDUFS3, NDUFV2, NECAB3, NEGR1, NEIL3, NEK2, NELFCD, NES, NEURL1B, NEXN, NFASC, NFATC1, NFATC4, NFS1, NGFR, NHP2, NHSL2, NHSL3, NID1, NID2, NIP7, NIPA2, NIPSNAP1, NIT2, NKAPL, NLE1, NLGN4X, NMUR1, NOA1, NOD1, NOG, NOL10, NOL11, NOL6, NOP16, NOP2, NOP56, NOSTRIN, NOTCH4, NOVA2, NPR1, NQO1, NR2C2AP, NR2F1, NR2F2, NRIP2, NRROS, NRXN2, NSDHL, NSMCE2, NSUN5, NTAQ1, NTPCR, NTRK2, NTRK3, NUDCD2, NUDT19, NUDT5, NUF2, NUP37, NUP85, NUP88, NUP93, NUTF2, NXPH3, OCIAD2, OGN, OIP5, OLFML1, OLFML2A, OMD, ONECUT2, ORC1, ORC5, ORC6, ORMDL2, OSER1, OTUB2, OVOL1, OXNAD1, OXSM, P2RX1, P2RY12, P2RY13, P2RY14, P2RY8, PA2G4, PABPC5, PAFAH1B3, PAK6, PALD1, PALM2AKAP2, PAMR1, PAPLN, PARM1, PARP2, PARPBP, PBK, PCBD1, PCCB, PCDH12, PCDH18, PCDHB15, PCDHB4, PCGF1, PCNA, PCYT2, PDCD10, PDCD1LG2, PDCD2, PDCD2L, PDCD5, PDCL3, PDE1B, PDE1C, PDE4B, PDE5A, PDE7B, PDGFB, PDGFD, PDGFRA, PDGFRB, PDHA1, PDHX, PDLIM3, PDSS1, PDZRN4, PEAR1, PEG3, PFDN2, PFDN4, PFDN6, PGAM5, PGAP2, PGD, PGF, PGK1, PGM5, PGR, PHB1, PHB2, PHF5A, PHIP, PHKG1, PHLDB1, PI16, PID1, PIGU, PIGW, PIK3CG, PIP4K2A, PIP5K1A, PKD2, PKIG, PKN2, PKNOX2, PKP3, PLAC9, PLAT, PLCL1, PLCL2, PLCXD3, PLEKHA1, PLEKHB2, PLEKHG1, PLEKHO2, PLGRKT, PLK1, PLK2, PLN, PLSCR4, PLVAP, PLXDC1, PLXNA2, PLXND1, PMP22, POC1A, PODN, PODXL, PODXL2, POLA2, POLB, POLD2, POLDIP2, POLE2, POLE3, POLG2, POLQ, POLR1C, POLR2G, POLR2H, POLR2K, POLR3K, POMP, POP4, POPDC2, POU2F2, PPA1, PPCS, PPIA, PPID, PPIF, PPIH, PPIL1, PPM1F, PPM1G, PPME1, PPP1R12B, PPP1R16B, PRC1, PRCD, PRDM1, PRDM12, PRDX1, PRDX2, PRDX6, PRELP, PREPL, PREX2, PRG4, PRICKLE1, PRICKLE2, PRIM2, PRKCB, PRKG1, PRND, PRR15L, PRR29, PRR5L, PRRG3, PRRT1, PRRX1, PRSS35, PRX, PSAT1, PSMA1, PSMA2, PSMA3, PSMA4, PSMA5, PSMB2, PSMC2, PSMC3IP, PSMC4, PSMD10, PSMD11, PSMD12, PSMD14, PSMD2, PSMD3, PSMD7, PSMD8, PSME3, PSMG1, PSPC1, PSRC1, PSTK, PTAR1, PTCD3, PTCH2, PTDSS1, PTGDS, PTGER3, PTGES3, PTGIR, PTGIS, PTGS1, PTH1R, PTHLH, PTPMT1, PTPN2, PTPN4, PTPN5, PTPRB, PTPRC, PTPRM, PTRH2, PTS, PTTG1, PUF60, PUM1, PUM2, PURG, PXMP2, PYCR1, PYGM, PYGO2, QSER1, RAB25, RAB31, RABIF, RAC3, RAD23B, RAD51, RAD51AP1, RAD51C, RAD54L, RADIL, RAE1, RAI2, RAMP2, RAMP3, RAN, RANBP1, RAPGEF1, RAPGEF4, RARA, RASA3, RASD2, RASGRP2, RASGRP3, RASGRP4, RASIP1, RASL12, RASSF2, RASSF5, RAVER2, RBBP9, RBMS2, RBMS3, RBP5, RBPMS, RCAN1, RCAN3, RCBTB2, RCCD1, RDM1, RECK, RELL1, REM1, RERG, RERGL, RFC2, RFC3, RFC4, RFC5, RFTN1, RFTN2, RGL1, RGMA, RGS13, RGS18, RGS9, RHEB, RHNO1, RHOB, RILPL2, RIPK2, RITA1, RMI1, RMI2, RNASE1, RNASEH2A, RNF122, RNF34, RNFT2, RNPS1, ROBO1, ROBO2, ROBO4, RPA3, RPAIN, RPIA, RPL22L1, RPL26L1, RPL30, RPL39, RPLP0, RPN1, RPN2, RPP38, RPP40, RPS7, RRM2, RRP12, RSPO1, RSPO3, RTN4IP1, RUMY1, RUMY2, RUNDC3B, RUNX1T1, RUSC2, RUVBL1, S1PR1, S1PR3, SAAL1, SAMD10, SAMD14, SAPCD2, SCAF11, SCARA3, SCARF1, SCN2B, SCN4B, SCN7A, SCO1, SCOC, SCRG1, SDC3, SDHAF3, SDHAF4, SEC14L1, SEC61G, SELE, SELP, SEMA3G, SEMA5A, SEMA6B, SEMA6D, SERPING1, SETD6, SF3B6, SFRP1, SFT2D1, SFXN1, SFXN3, SFXN4, SGCA, SGCD, SGIP1, SGK3, SH2B3, SH2D3C, SH3BP5, SH3PXD2A, SH3RF3, SHCBP1, SHE, SHMT2, SHROOM4, SIGLEC6, SIGMAR1, SIRPB2, SIRT5, SKA1, SKI, SKIC8, SLC10A6, SLC12A4, SLC24A3, SLC24A4, SLC25A10, SLC25A3, SLC25A33, SLC25A39, SLC25A5, SLC29A2, SLC2A3, SLC2A6, SLC35A2, SLC35B1, SLC4A5, SLC50A1, SLC5A3, SLC5A6, SLC6A1, SLC8A1, SLC8A3, SLC9A9, SLCO1C1, SLCO2A1, SLCO3A1, SLIT2, SLIT3, SLK, SMAD7, SMARCD2, SMC5, SMG5, SMIM10, SMIM20, SMOC2, SMS, SMTN, SMUG1, SMYD5, SNAI2, SNCAIP, SND1, SNED1, SNRNP27, SNRPB, SNRPB2, SNRPC, SNRPD1, SNRPD2, SNRPD3, SNRPE, SNRPF, SNRPG, SNUPN, SNX20, SOD3, SORBS3, SORCS2, SOX17, SOX18, SOX7, SP1, SPAG5, SPARC, SPARCL1, SPC24, SPC25, SPN, SPNS2, SPOCK2, SPRED1, SPRY4, SRGN, SRL, SRP9, SRPRB, SRPX, SRSF2, SRSF9, SRXN1, SS18L2, SSBP1, SSC5D, SSRP1, SSTR2, ST3GAL2, ST6GALNAC3, ST8SIA4, STAB1, STAMBP, STARD8, STAT4, STAT5B, STEAP4, STIL, STING1, STIP1, STK32B, STK39, STMN1, STOM, STOML2, STRAP, STRN, STX11, SUCLG1, SULF1, SUMO1, SUMO2, SUPV3L1, SUSD2, SUSD6, SUV39H2, SV2A, SWAP70, SWT1, SYDE1, SYN3, SYNE3, SYNE4, SYNM, SYNPO, SYNPO2, SYPL2, SYT11, SYT15, TACO1, TACR1, TAGLN, TAL1, TAMALIN, TARBP2, TARS2, TATDN1, TBC1D31, TBC1D7, TBX2, TBXA2R, TCF21, TCF4, TCF7L1, TCN2, TCP1, TDRD10, TDRKH, TECPR2, TEFM, TERT, TESPA1, TEX19, TEX30, TFB1M, TFB2M, TFG, TFPI, TGFB1I1, TGFB3, TGFBR2, THBD, THBS1, THOC3, THSD1, THSD7B, THUMPD3, TICRR, TIE1, TIGD3, TIMCC, TIMELESS, TIMM17A, TIMM21, TIMM50, TIMM9, TIMMDC1, TIMP2, TIMP3, TIMP4, TINAGL1, TIPE1, TIPE3, TK1, TLCD1, TLL1, TLR4, TM4SF18, TM6SF1, TMA16, TMEM106C, TMEM109, TMEM119, TMEM126A, TMEM126B, TMEM132C, TMEM132E, TMEM147, TMEM14B, TMEM14C, TMEM165, TMEM177, TMEM186, TMEM200A, TMEM200C, TMEM204, TMEM233, TMEM237, TMEM41A, TMEM47, TMEM52, TMEM60, TMEM62, TMEM69, TMEM70, TMEM71, TMEM88, TMOD2, TMTC1, TMTC3, TMX2, TNC, TNFSF8, TNN, TNS2, TOMM22, TOMM34, TOMM40, TOMM6, TONSL, TOP2A, TPD52, TPRKB, TPSAB1, TRAF4, TRAIP, TRANK1, TRIB3, TRIL, TRIM27, TRIP13, TRMT10C, TROAP, TRPC4, TSACC, TSEN54, TSFM, TSG101, TSLIG3B, TSPAN18, TSPAN2, TTC28, TTC33, TTC9C, TTK, TTLL12, TUBG1, TWF1, TWIST2, TXN, TXNDC17, TXNDC9, TXNL1, TXNL4A, UACA, UBAC2, UBE2C, UBE2N, UBE2T, UBE2V2, UBL4A, UCHL3, UCK2, UFL1, UNC50, UNC5B, UNC5C, UNG, UQCC1, UQCC2, UQCRB, UQCRC2, UQCRFS1, UQCRH, UQCRHL, USHBP1, USP39, USP5, USP6NL, UTP14A, UTP18, UTP6, VAPB, VASH1, VBP1, VCAM1, VCF1, VCL, VDAC1, VDAC2, VDAC3, VEGFC, VENTX, VIM, VIP, VMA12, VPS25, VPS29, VPS45, VPS72, VRK1, VSTM4, VWF, WDR35, WDR45B, WDR48, WDR53, WDR62, WDR74, WDR77, WFDC1, WIPF1, WNT9B, WSB2, WSCD1, WSCD2, WWC3, XPNPEP2, XYLT1, YARS2, YDJC, YEATS4, YRDC, YTHDF1, YWHAQ, ZBTB4, ZBTB44, ZBTB46, ZC3H15, ZC3HC1, ZCCHC24, ZDHHC20, ZEB1, ZFP36, ZFPM2, ZMYND19, ZNF138, ZNF154, ZNF207, ZNF366, ZNF423, ZNF467, ZNF507, ZNF521, ZNF695, ZNF706, ZNF831, ZNF835, ZNHIT3, ZP3, ZPR1, ZSCAN16, ZWILCH, ZWINT

Column: pone.0249558.s006.xlsx-Gene_sets-INHA_DOWN_TGFBR3_DOWN; pone.0249558.s006.xlsx-Gene_sets-INHA_UP_TGFBR3_DOWN
Genes (331): AAAS, ABHD16B, ACAP3, ACD, ACTL10, ADCK5, AFMID, AKAP8L, ALKBH6, ANAPC2, ANKRD13D, ANKRD54, ANKS3, ARFGAP1, ARHGDIG, ARHGEF39, ARL6IP4, ARMC5, ARTN, ASIC1, ATAD3A, ATAD3B, ATF4, ATG4D, ATP6V1C2, ATPAF2, ATRIP, ATXN7L3, B3GNT4, B4GALNT4, BAP1, BGLAP, BLOC1S3, BRD9, BRICD5, CACNB3, CADM4, CAGE1, CAMK2B, CAMK2N2, CAPN10, CASKIN1, CCDC12, CCDC137, CCDC24, CCDC78, CD2BP2, CDC37, CDCA3, CDK2AP2, CDK5RAP3, CEACAM19, CEP131, CHCHD6, CHTF18, CHTOP, CNPY2, COG4, COPS7B, COQ4, CPLX1, CRYBA2, CTTN, CTXN1, CYP2D6, CYSRT1, DALRD3, DBF4B, DBN1, DGCR6, DHX30, DIRAS1, DLL3, DNASE1, DND1, DPF1, DPH7, DRG2, DTNB, DUSP12, DUSP28, DUSP9, DXO, E2F1, E4F1, EDC4, EIF2B4, EMC10, EME1, ENO3, EWSR1, EXOSC1, FBXL6, FBXO43, FBXW9, FGB, FKBPL, FLYWCH2, FOXH1, FSCN2, G6PC3, GADD45G, GARIN5A, GCAT, GFER, GGA1, GLYCTK, GMPPA, GPC2, GPR143, GPS2, GPT2, GRIN1, GRK6, GRM4, GTF2H4, GTF3C5, GTPBP2, GTPBP3, HDDC3, HES4, HES6, HES7, HGS, HM13, HMGB3, HRAS, IDH3B, IFT20, IGSF8, ILKAP, INO80E, IP6K2, IRF3, IZUMO4, KAT2A, KATNB1, KCTD13, KIFC2, KLHDC9, KLHL17, KPTN, KRT10, LAS1L, LCN12, LIG1, LMAN2, LMNTD2, LRRC14, LRRC45, LRRC46, LRRC61, LTBR, LYPD1, LYPD6B, MAP3K10, MAP6D1, MAZ, MBD3, MCRS1, MED24, MESP1, METTL17, METTL22, METTL6, MKS1, MLF2, MPST, MRPS25, MSTO1, MTG1, NAIF1, NAT14, NAT9, NECAB3, NELFA, NKIRAS2, NME4, NOP2, NOP56, NPEPL1, NT5M, OGFOD2, OSER1, P3H4, P4HTM, PAEP, PAGR1, PCED1A, PEMT, PFDN4, PHKG2, PICK1, PIDD1, PIF1, PLAC1, POLG2, PPFIA3, PPIE, PPME1, PRDM12, PRKCSH, PRKRIP1, PRPF31, PRPF40B, PRR14, PRR7, PSMC3IP, PSRC1, PWWP2B, QPCTL, QTRT1, RAB24, RAB26, RAB3A, RABEP2, RABL6, RAD51C, RAD9A, RASSF7, RBCK1, RCCD1, RECQL5, RELL2, RFXANK, RHBDD3, RHBDL1, RHOT2, RHPN1, RIBC2, RNASEH2C, RNF25, RNFT2, RPAIN, RUNDC3A, SAMD10, SCAF1, SCRIB, SCRN2, SDR39U1, SENP3, SETD6, SGSH, SGSM3, SH2B1, SHISA4, SIRT7, SLC25A35, SLC35H1, SLC3A2, SLC4A5, SLC6A8, SLC75A1, SMUG1, SNF8, SNRPA, SNX22, SPAG7, SPATA20, SPDEF, SPNS1, SRPK3, SRRT, STARD3, STK25, STK32C, STRN4, SUGP1, SULT1A1, SULT1A2, SURF6, SWSAP1, SYNE4, SYT5, TARBP2, TBC1D7, TBCD, TELO2, TERT, THAP3, TICRR, TMED3, TMED9, TMEM132A, TMEM138, TMEM175, TMEM9, TP53I13, TRABD, TRAIP, TRIB3, TRIM27, TRMT1, TRMT2A, TRMU, TROAP, TSR2, TXNRD2, TYSND1, U2AF1L4, UBALD1, UCKL1, UCN, UNC119, UQCC1, VGF, VPS16, VPS33B, VPS9D1, WBP1, WRAP53, XYLT2, YJU2B, ZFYVE19, ZFYVE27, ZGPAT, ZNF341, ZNF408, ZNF428, ZNF444, ZNF467, ZNF48, ZNF513, ZNF579, ZNF668, ZNF707, ZNF76, ZNF777, ZSCAN16, ZSWIM1, ZSWIM3

Column: pone.0249558.s006.xlsx-Gene_sets-INHA_DOWN_TGFBR3_UP
Genes (533): ABCB1, ABCD2, ABCG2, ABHD13, ACAP2, ACER2, ADCY9, ADD3, ADGRE3, ADGRF5, ADGRL4, AFAP1, AGL, AHR, AKAP11, ANKRD44, ANKRD50, ANO6, ANTXR2, AOAH, APC, APOLD1, APPL1, ARAP2, ARHGAP15, ARHGAP25, ARHGAP29, ARHGEF6, ARHGEF9, ARID5B, ARL15, ARSB, ASB2, ASXL2, ATE1, ATP10D, AVPR1A, BBX, BHLHE41, BLTP1, BMP2K, BNC2, BRD10, BTBD8, BTN3A1, BTN3A3, CACNA2D1, CALCRL, CAMK4, CARD6, CASS4, CAV2, CBL, CCDC69, CCDC80, CCL2, CCR4, CD1C, CD1D, CD200R1, CD207, CD226, CD28, CD300E, CD36, CD3G, CD40LG, CD69, CD79B, CD82, CD84, CDKL1, CDKN2AIP, CDKN2B, CEP120, CEP97, CERT1, CETP, CFAP97, CFL2, CH25H, CHM, CILP, CLEC10A, CLEC9A, CLIC4, CLMP, CLOCK, CMKLR1, CNN3, COL8A1, CORO1C, CPA3, CPEB3, CPED1, CREB1, CREBL2, CREBRF, CRHBP, CRIM1, CSDE1, CSF1R, CTDSPL, CTNND1, CTSO, CUL5, CWF19L2, CX3CR1, CYBB, CYP27A1, CYP4V2, CYP7B1, CYRIA, CYSLTR1, DAB2, DCUN1D4, DDO, DDR2, DDX6, DENND2C, DENND4A, DENND6A, DMXL1, DNAJB4, DNASE1L3, DOCK10, DOCK11, DOCK2, DPP8, DPY19L1, DPYD, DYNLT5, DYSF, EDIL3, EDNRA, EEIG2, EFCAB14, EFNB1, EGFR, EGR1, EGR2, EHD4, EIF4E3, ELF1, ELK3, EMP1, ENDOD1, EPB41L3, EPS15, ERAP1, ESR1, ETS1, EVI2A, EVI2B, EVI5, EXTL3, F8, FAABTP, FAM120B, FAM76A, FAR2, FAT4, FBXL17, FBXL3, FBXO3, FBXO30, FCER1A, FCHO2, FCMR, FCN1, FCRL3, FER, FGL2, FGR, FIBIN, FLI1, FLT3, FMO2, FNDC3A, FOSB, FOXO3, FRMD3, FRMD6, FRS2, FRYL, FYCO1, GAB1, GAB2, GABPA, GABRP, GAPT, GATM, GBP2, GBP4, GCNT4, GCOM1, GCSAML, GIMAP4, GIMAP6, GIMAP7, GIMAP8, GIPC2, GIT2, GLCE, GLIPR1, GMFG, GNA14, GNAQ, GNB4, GNG12, GNG2, GNPTAB, GP9, GPC6, GPR174, GPR34, GPR65, GPRIN3, GSN, GTF2A1, GYPC, HACD4, HBEGF, HCFC2, HECTD1, HERPUD2, HIPK1, HIPK3, HIVEP2, HNMT, HRH2, HSPA4L, HTR7, IDS, IFI16, IFIT2, IFIT5, IFNAR1, IKZF1, IKZF3, IL10RA, IL16, IL6ST, IL7R, IQGAP1, IRAG2, IRAK2, ITGA1, ITGA2, ITGA4, ITGA6, ITGAM, ITGB3, ITGB8, ITK, ITM2A, ITPRIP, JADE2, JAK1, JAK2, JDP2, KAT2B, KAT6A, KBTBD2, KCNA3, KCNJ3, KCNMA1, KCNN3, KCTD20, KCTD9, KDR, KDSR, KIDINS220, KIF13A, KITLG, KLF10, KLF11, KLF6, KLF9, KLHL28, KLRB1, KLRG1, KPNA3, KPNA5, KRT1, LACC1, LAPTM4A, LDLRAD4, LEPROTL1, LHFPL2, LILRA1, LIPA, LONRF3, LPP, LRCH1, LRRC55, LRRC8A, LRRC8C, LXN, MAN1A2, MAPK1, MARCHF8, MB21D2, MBNL1, MDFIC, MEF2C, MEOX1, METTL14, MGLL, MIB1, MIER1, MNDA, MOB3B, MORC3, MPEG1, MS4A7, MSN, MTM1, MYCBP2, MYOF, N4BP2L1, NBAS, NCOA1, NEDD4, NFATC1, NFE2L2, NID2, NIPAL2, NLGN4X, NMT2, NR1D2, NR3C2, NR4A3, NRROS, NT5E, OGFRL1, OMD, OSTM1, OTUD1, OTUD4, P2RX7, P2RY10, P2RY12, P2RY13, P2RY14, PCGF5, PCM1, PDCD1LG2, PDE5A, PER3, PIK3CA, PIK3CG, PIK3IP1, PIK3R1, PIP4K2A, PJA2, PKN2, PLA2R1, PLAC8, PLBD1, PLEKHA2, PLEKHO2, PLSCR4, PLXDC2, PLXNC1, PNRC1, POFUT3, POLK, PPP1R12B, PRKACB, PRKCB, PRKCE, PRKG1, PRRX1, PTAR1, PTGER3, PTGS1, PTPN12, PTPN22, PTPN4, PTPRC, PUM2, PURA, PYHIN1, RAB21, RAB31, RAB8B, RAP2A, RAPGEF2, RASA1, RASA2, RASGRP3, RASGRP4, RB1, RBSN, RCAN1, RCBTB2, REL, RGL1, RGS18, RGS9, RHBDD1, RIC1, RIN2, RNF11, RNF152, RNF38, ROCK1, ROCK2, RSBN1, SAMD9, SAMHD1, SCAF11, SEC23A, SERINC1, SERTAD2, SGCB, SGK1, SGK3, SH2B3, SH3D19, SH3GLB1, SIRPB2, SKIC3, SLC10A6, SLC18A2, SLC2A13, SLC2A9, SLC30A4, SLC35A1, SLC5A3, SLC8A1, SLC9A9, SLC9B2, SLFN5, SLITRK4, SLITRK5, SLK, SLMAP, SMARCA2, SMC5, SNX18, SNX20, SNX7, SOCS5, SPAG9, SPN, SPOP, SPRED1, SPRY2, SPTBN1, SPTLC3, SRGN, SSPN, ST8SIA4, STAG1, STAT5B, STEAP4, STK17B, STOM, STRN, STX11, STX12, SULF1, SUSD6, SYDE2, SYNJ1, SYTL4, TBC1D5, TESPA1, TFPI, TGFBR2, THBS1, TIMP4, TIPE3, TLL1, TLR10, TLR3, TLR4, TM4SF18, TMCC3, TMEM109, TMEM127, TMEM154, TMEM200A, TMEM245, TMTC3, TNFAIP3, TNFSF8, TNIK, TNN, TPSAB1, TRAF6, TRHDE, TRIM13, TRIM22, TRIM23, TRPS1, TSLIG3B, TSPAN12, UGCG, UNC5C, USP12, USP25, USP6NL, UTP14C, UVRAG, VAMP3, VAV3, VCAM1, WASF2, WDR44, WDR47, WDR7, WDR82, WIPF1, WSCD2, WWTR1, XCR1, XG, ZDHHC20, ZFP1, ZFP36, ZFP36L2, ZFYVE1, ZMAT3, ZNF185, ZNF699, ZNF791, ZNF804A, ZNF831, ZNFX1, ZYG11B

Column: pone.0249558.s006.xlsx-Gene_sets-INHA_UP_TGFBR3_UP
Genes (181): ABCB5, ACACB, ACKR3, ACR, ADAM23, ADARB1, ADCY2, AGPAT4, ANGPT4, ANGPTL5, ANKAR, ANKRD53, ANO4, ARAP3, ARHGEF10, ARHGEF17, ARHGEF2, ARHGEF25, ARK2C, ATOH8, ATP1B2, BACE1, BEND5, BEX1, CACNA1H, CACNB2, CCDC141, CCM2L, CDON, CEP112, CEP126, CERK, CFAP91, CIMAP1C, CLEC4F, CMTM5, CNTN6, COL25A1, COL4A3, COLGALT2, CRMP1, CRTAC1, CSPG4, CSRP1, CYB5R3, DES, DIRAS3, DNAJC27, DOK6, DYNC1I1, EZH1, F10, FAIM2, FAM228A, FGF18, FLT4, FZD10, GNAZ, GPR142, GPR173, GPR20, GPRASP1, HECTD2, HFM1, HIF3A, HRC, HSPA12A, IFT140, IFT172, INPP5B, ITGA10, ITGA7, JPH2, KCNA5, KCNC4, KCNK3, KCNT2, KIF3C, KLHL14, KLHL41, KSR1, LAMB2, LGI4, LIMS2, LY6G6C, MAGI2, MAP3K12, MAPK4, MASP2, MPL, MPRIP, MYOZ1, MYOZ3, NAALAD2, NAP1L3, NDN, NES, NFATC4, NKD1, NOG, NOL4L, NOTCH4, NRIP2, NTF3, OR52N4, PARD6G, PCDHB15, PCDHB3, PCDHB4, PCDHB6, PCSK1, PCSK2, PCYT1B, PDE10A, PEAR1, PGF, PHACTR1, PKIG, PLEKHH2, PMP2, PPARGC1A, PPM1F, PRCD, PRR29, PRRT1, PRSS35, PRX, PTCH2, PTH1R, PTPRM, PTPRU, PZP, RADIL, RGS6, RHBDL3, RNF112, RNF182, RYR3, SAMD14, SBSPON, SCARA3, SH3PXD2A, SH3RF3, SHC4, SKIDA1, SLC8A3, SLCO1C1, SLIT3, SMAD9, SNAP25, SNED1, SORBS3, SOX13, SYN3, SYNGAP1, TBX2, TBX4, TCF7L1, TDRD10, TMEM132B, TMEM132E, TNNT3, TNR, TNS2, TRAF5, ULK2, USHBP1, VASH1, WDR19, WFDC1, WNT9B, WSCD1, WWC3, ZDHHC17, ZFP2, ZNF333, ZNF454, ZNF483, ZNF536, ZNF660, ZNF774

Column: pone.0249558.s006.xlsx-Gene_sets-INHA_DOWN_ENG_DOWN
Genes (967): AASDHPPT, ABCB10, ABCB7, ABCD3, ABCE1, ABCF2, ABHD17B, ABHD3, ABI1, ABRACL, ACBD5, ACTL6A, ACTR6, ADI1, ADK, ADNP2, ADSS2, AGK, AGL, AGPAT5, AK2, AK3, AKIRIN1, ALG10, ANAPC10, ANK3, ANKIB1, ANKRD27, ANKRD28, ANXA7, AP1G1, AP3M1, AP5M1, APH1A, APIP, APPL1, ARCN1, AREL1, ARHGEF5, ARL14EP, ARL5A, ARL5B, ARMC1, ARMC10, ARPC1A, ASCC3, ASNSD1, ATAD1, ATE1, ATF1, ATG3, ATG5, ATP11B, ATP13A3, ATP6V1A, AUNIP, AVL9, AZIN1, B3GNT5, BAZ1B, BCAS2, BET1, BIRC2, BLTP3A, BLTP3B, BLZF1, BPNT1, BPNT2, BRAF, BRCC3, BRI3BP, BRIP1, BROX, BRWD3, BSPRY, BTBD10, BTBD8, BUD31, BZW1, BZW2, C1D, C1GALT1, C1GALT1C1, CAAP1, CACYBP, CAPRIN1, CAPZA1, CASP6, CBLC, CBLL1, CCDC117, CCDC47, CCDC6, CCDC90B, CCNC, CCNG1, CCNK, CCT2, CCT4, CCT5, CCT6A, CD164, CDC23, CDC40, CDC5L, CDC73, CDCP1, CDH1, CDK8, CEBPZ, CENPL, CENPQ, CEP20, CEP57, CEP57L1, CEP76, CEP78, CEP85, CEP97, CEPT1, CERS6, CETN3, CFAP97, CHAMP1, CHCHD2, CHCHD3, CHCHD4, CHMP4C, CHMP5, CHORDC1, CHUK, CISD1, CKAP5, CKS2, CLDN4, CLP1, CMC1, CMPK1, CMTR2, CNIH1, CNOT11, CNOT7, COBL, COG5, COG6, COMMD8, COPS2, COPS3, COPS4, COPS5, COQ2, COX18, COX5A, COX7A2, CPSF2, CPSF3, CRB3, CRYZ, CS, CSNK1G1, CSNK1G3, CSTF2, CTH, CTR9, CUL4A, CUL5, CYB5R4, CYCS, CYRIB, DARS1, DBF4, DBR1, DBT, DCK, DCPH1, DCTPP1, DCUN1D4, DDAH1, DDB1, DDI2, DDX1, DDX10, DDX18, DDX21, DDX59, DECR1, DEK, DENND1B, DERA, DFFA, DHX36, DHX9, DIS3, DKC1, DLAT, DLD, DNAAF5, DNAJA1, DNAJA3, DNAJC16, DNAJC21, DNTTIP2, DOCK7, DPH2, DPH5, DR1, DRG1, DSC2, DSG2, DTD2, DYM, E2F5, EAF1, EBAG9, EBNA1BP2, ECT2, EFTUD2, EHF, EHHADH, EI24, EIF2A, EIF2AK1, EIF2AK2, EIF2S1, EIF3A, EIF3E, EIF4A3, EIF4E, EIF4G1, EIF5, ELF3, ELMOD2, ELOVL6, ELOVL7, EMC2, ENOPH1, ENPP4, ENTPD5, EPB41, EPCAM, EPRS1, ERGIC2, ERI1, ERLIN1, ERMP1, ESCO2, ESRP1, ETFA, ETNK1, EXOC1, EXOC6, EYA3, FAF1, FAM135A, FAM185A, FAM91A1, FBXL4, FBXO28, FBXO45, FECH, FH, FIP1L1, FKTN, FNTA, FRK, FRRS1, FRS2, FSD1L, FUBP1, FUCA2, G2E3, G3BP1, GABPB1, GALNT7, GAN, GART, GATC, GCA, GCLC, GCLM, GDAP2, GDI2, GFM1, GFM2, GFPT1, GHITM, GLOD4, GLRX2, GLUD1, GMFB, GMPS, GNAI3, GNPNAT1, GOLGA4, GOLPH3L, GOSR1, GPBP1L1, GPD2, GPHN, GPN3, GRAMD1C, GRHL1, GRSF1, GSK3B, GSKIP, GSR, GSTCD, GTF2B, GTF2E2, GTF2H1, GTF2H3, GTF3A, GTPBP10, H2AZ2, H2BC11, HACD2, HACD3, HACL1, HADH, HADHB, HAT1, HBS1L, HDAC2, HIBADH, HINT1, HMGB1, HMGN4, HNF4G, HNRNPC, HNRNPK, HNRNPLL, HOMER1, HOOK1, HPDL, HPRT1, HPS3, HS2ST1, HSDL2, HSPA14, HSPA4, HSPA4L, HTATIP2, HUS1, IARS1, IARS2, IBTK, ICE2, IDE, IDH3A, IFT56, IKZF5, IMMT, IMPA1, ING3, INIP, INSIG1, INTS7, IPMK, IPO5, IPO7, IPO8, IPPK, IQCB1, ISOC1, KCNK1, KCTD9, KHDRBS1, KIF2A, KLHDC10, KLHL12, KLHL27, KLHL8, KPNA1, L2HGDH, LACTB2, LAMP2, LARP4, LARS2, LBR, LDHA, LGR4, LIN54, LIN7C, LIN9, LMAN1, LMBR1, LMBRD2, LMO7, LNX2, LRBA, LRP11, LRPPRC, LRR1, LRRC40, LRRC57, LRRC58, LRRC59, LRRC8B, LRRC8D, LSM12, LSM5, LSR, LTN1, LTV1, LYPLA1, LYRM2, LZIC, MAD2L1, MAGT1, MANEA, MAP4K3, MAP7, MAPK13, MAPKAPK5, MARCHF5, MARS2, MBOAT2, MCM2, MCMBP, MCMDC2, MCU, MDH2, ME2, MED14, MED17, MED21, MED23, MED28, MED30, METAP1, METTL15, METTL2A, METTL2B, METTL5, METTL9, MFN1, MFSD8, MGST1, MIER3, MIMS1, MIOS, MIPEP, MITD1, MKLN1, MKRN1, MLLT3, MMADHC, MMGT1, MOB1A, MOCOS, MPP7, MRPL1, MRPL15, MRPL19, MRPL3, MRPL35, MRPL37, MRPL39, MRPL4, MRPL42, MRPL44, MRPS10, MRPS18C, MRPS22, MRPS35, MRTO4, MSH2, MTCH2, MTDH, MTFR1, MTHFD1, MTIF2, MTPAP, MTX2, MXD1, MYB, MYCBP, MYNN, MYO5B, MZT1, NAE1, NAF1, NAMPT, NAPEPLD, NAPG, NARS1, NARS2, NBN, NCAPD3, NCAPG2, NCBP1, NCR3LG1, NDC1, NDFIP2, NDUFAB1, NDUFAF4, NDUFB6, NDUFV2, NECAP1, NET1, NFE2L3, NFX1, NGLY1, NHSL3, NIP7, NIPA2, NIPAL1, NKRF, NLN, NMD3, NNT, NOC3L, NOL10, NOL11, NOL6, NOM1, NPEPPS, NRAS, NSDHL, NSF, NSUN3, NT5C3A, NT5DC1, NUDCD1, NUDT12, NUDT15, NUDT21, NUFIP1, NUP153, NUP155, NUP205, NUP35, NUP37, NUP54, NUP98, NUS1, NXT2, OCRL, OGFOD1, OMA1, ORC3, ORC5, OSGIN2, OTUD6B, OVOL1, OXNAD1, OXR1, PAFAH1B2, PAFAH2, PAIP1, PAK1, PAK1IP1, PAK2, PALS1, PAPOLG, PAQR3, PATL1, PCCB, PCNA, PCNP, PDCD10, PDCD6IP, PDIK1L, PDK1, PDSS1, PDSS2, PDZD8, PERP, PEX11B, PEX13, PEX3, PFKFB2, PGAM5, PGD, PGK1, PGM2, PGM3, PGRMC1, PI4K2B, PIBF1, PIGA, PIGF, PIGN, PIK3C3, PIK3CB, PIK3R4, PKN2, PKP2, PLA2G12A, PLEKHA7, PLEKHB2, PLEKHF2, PLGRKT, PLRG1, PLS1, PM20D2, PMPCB, POLB, POLD2, POLE3, POLR1A, POLR1B, POLR2B, POLR2D, POLR3B, POLR3G, POLR3K, POMP, POT1, PPAT, PPCS, PPIA, PPID, PPIL4, PPM1B, PPP1CB, PPP1CC, PPP1R15B, PPP1R21, PPP3R1, PPP4R2, PPTC7, PRIM1, PRIM2, PRKCI, PRKDC, PROSER1, PSMA1, PSMA2, PSMA3, PSMA5, PSMB2, PSMC2, PSMC4, PSMD1, PSMD10, PSMD11, PSMD12, PSMD14, PSMD2, PSMD5, PSMD8, PSME3, PSME4, PTAR1, PTBP3, PTCD2, PTDSS1, PTER, PTGES3, PTGR3, PTP4A2, PTPN2, PTPN3, PTPN4, PUM2, PUS3, PUS7, PUS7L, QRSL1, RAB10, RAB11A, RAB18, RAB27B, RAB6A, RABL3, RAD17, RAD18, RAD23B, RAD50, RAN, RASEF, RASSF6, RB1CC1, RBBP5, RBM15, RBM18, RBM27, RBM28, RBM47, RCOR1, REPS1, RFFL, RFK, RFX3, RHEB, RHOT1, RHPN2, RINT1, RIPK2, RLF, RMI1, RNASEH1, RNF138, RNF170, RNF43, RNFT1, RNGTT, RNMT, RPA3, RPAP2, RPE, RPL7L1, RPN1, RPP40, RRM2, RSBN1L, RSL24D1, RSRC1, RTCA, RTN4IP1, RWDD4, SACK1B, SAMD12, SAMD13, SBNO1, SCAF11, SCAMP1, SCCPDH, SCO1, SCOC, SCYL2, SDAD1, SDHAF3, SDHAF4, SEC24B, SEH1L, SENP2, SERAC1, SERBP1, SET, SETD9, SGK3, SLC25A13, SLC25A21, SLC25A24, SLC25A3, SLC25A32, SLC25A33, SLC25A40, SLC25A5, SLC30A9, SLC31A1, SLC33A1, SLC35A2, SLC35A3, SLC35B3, SLC35D2, SLC35F5, SLC37A3, SLC38A1, SLC44A1, SLC5A3, SLK, SMAD4, SMARCAD1, SMC1A, SMC3, SMC4, SMC5, SMIM15, SMNDC1, SMS, SNAPC3, SNRNP27, SNRPG, SNX13, SNX14, SNX4, SNX6, SOWAHC, SPDYE3, SPIDR, SPOPL, SPTLC1, SPTY2D1, SRD5A1, SRFBP1, SRP54, SRP72, SRPK2, SRSF3, SSBP1, SSR1, SSX2IP, STAG2, STAM2, STARD7, STAT1, STIP1, STK24, STK39, STRN, STT3B, STX3, STYK1, SUPT16H, SUV39H2, SUZ12, SYNCRIP, SYPL1, TAF1B, TAF4B, TAF5L, TAX1BP1, TBC1D15, TBC1D23, TBK1, TC2N, TCAIM, TCEA1, TCP1, TEX10, TFDP1, TFG, TFRC, THAP5, THUMPD1, THUMPD3, TIFA, TIGD2, TIMM10B, TIMM21, TIMMDC1, TIPRL, TM9SF2, TMA16, TMED2, TMED5, TMEM106B, TMEM123, TMEM126B, TMEM135, TMEM144, TMEM161B, TMEM165, TMEM168, TMEM170A, TMEM18, TMEM184C, TMEM209, TMEM33, TMEM38A, TMEM38B, TMEM41A, TMEM68, TMEM70, TMPO, TMTC3, TMX2, TOB1, TOP1, TOPORS, TPD52, TPMT, TPP2, TRAPPC13, TRAPPC8, TRIM2, TRIM33, TRMT10A, TRMT10C, TRMT5, TRPM7, TRUB1, TSG101, TSLIG3A, TSLIG3B, TTC27, TTC9C, TWF1, TXN, TXNDC9, TXNL1, TXNRD1, UBA6, UBAP2, UBE2G1, UBE2H, UBE2N, UBE2R2, UBE2V2, UBE2W, UBE3A, UBE3C, UBQLN1, UBXN2B, UCHL3, UEVLD, UGT8, UHMK1, UQCRC2, URB2, USO1, USP1, USP14, USP15, USP18, USP28, USP33, USP42, USP45, USP6NL, UTP15, UTP18, UTP20, VAPA, VBP1, VCPIP1, VDAC1, VDAC3, VKORC1L1, VPS26A, VPS33A, VPS4B, VPS54, VRK1, VRK2, VRK3, VTA1, WASL, WDHD1, WDR3, WDR36, WDR43, WDR45B, WDSUB1, WRN, WSB2, XKR9, XPO4, XRCC4, XRN1, XRN2, XYLB, YAF2, YES1, YIPF4, YRDC, YTHDF2, YTHDF3, YWHAQ, YY1, ZBTB11, ZBTB33, ZC3H14, ZC3H15, ZCCHC7, ZDHHC13, ZDHHC20, ZDHHC21, ZDHHC5, ZFAND1, ZFP91, ZMPSTE24, ZMYM1, ZNF12, ZNF143, ZNF277, ZNF28, ZNF367, ZNF440, ZNF468, ZNF562, ZNF800, ZW10, ZZZ3
